Gene lists read by software from the paper's tables and supplementary files (Rummagene). Names were converted to human gene symbols, whatever the organism studied; row order is not kept.

Genes (5): GRM2, GRM4, GRM5, GRM6, GRM8
Column: pbio.1001712.s013.docx-0-receptor
Caption: to other mGluR antagonists, B16 appears to be uniquely specific for the mGluR8 isoform (**Table S2**)  Activity of 10 µM B16 on human metabotropic glutamate receptors. (DOCX)  Click here for additional data file

Paper: PMC3833878
